Paper: PMC9662270
Gene lists read by software from the paper's tables and supplementary files (Rummagene). Names were converted to human gene symbols, whatever the organism studied; row order is not kept.

Column: ad-13-6-1633.nxml--Subtypes
Genes (7): CD27, CD34, CD4, CD55, HBEGF, PRTN3, THY1
